Source: Rummagene, which extracts columns of genes from supplementary tables. Genes are given as human symbols even where the study used another organism, and not in the table's order.

Genes (1792): AAMP, AARS2, AASDHPPT, AATF, ABCF1, ABI1, ABT1, ACD, ACLY, ACO2, ACOX1, ACSL3, ACSL4, ACTB, ACTG1, ACTR10, ACTR1A, ACTR3, ADAR, ADAT2, ADAT3, ADNP, ADRM1, ADSL, ADSS2, AFDN, AGPAT1, AHCY, AHCYL1, AHR, AIFM1, AJUBA, AK2, AK6, AKIRIN2, AKT1, AKT2, ALAD, ALAS1, ALG1, ALG12, ALG3, ALG5, ALG6, ALG8, ALG9, ALYREF, AMBRA1, AMD1, ANAPC15, ANKH, ANKHD1, ANKRD11, ANKRD17, ANKRD36B, ANKRD49, ANLN, AP1M1, AP2M1, AP2S1, APC, APEX2, ARF1, ARF4, ARF6, ARFRP1, ARGLU1, ARHGAP11A, ARHGAP29, ARHGAP45, ARHGEF7, ARID2, ARMC5, ARPC2, ARPC3, ARPC4, ASCL1, ASF1B, ASH1L, ASH2L, ATF7IP, ATG2A, ATG4B, ATIC, ATL2, ATM, ATP1A1, ATP1B3, ATP2B1, ATP2C1, ATP5F1A, ATP5F1B, ATP5F1C, ATP5F1D, ATP5F1E, ATP5ME, ATP5MF, ATP5MG, ATP5PB, ATP5PD, ATP5PF, ATP5PO, ATP6V0A2, ATP6V0D1, ATP6V0E1, ATP6V1C1, ATP6V1D, ATP6V1H, ATRIP, ATRN, ATRX, ATXN10, ATXN2L, AUNIP, AUP1, AXIN1, AZIN1, B3GALT6, B3GAT3, B3GNT2, B3GNT5, BAG6, BBS1, BCAR1, BCAS2, BCCIP, BCL10, BCL11B, BCL2, BCL2L1, BCL2L2, BCL6, BCS1L, BDP1, BECN1, BET1, BICDL2, BIRC2, BIRC6, BLM, BNIP1, BPTF, BRAF, BRAP, BRAT1, BRCA1, BRCA2, BRD2, BRD7, BRD9, BRIP1, BRK1, BRPF1, BTAF1, BTF3, BUD13, C17orf58, C18orf21, C19orf25, C19orf53, C1D, C3orf38, C8orf76, CAB39, CAD, CALM2, CALML6, CALR, CAND1, CAP1, CAPRIN1, CARM1, CARNS1, CASC3, CBFB, CCDC107, CCDC12, CCDC142, CCDC174, CCDC22, CCDC51, CCDC6, CCDC86, CCM2, CCNB1, CCNC, CCND1, CCND2, CCND3, CCNE1, CCNK, CCNL1, CCNT1, CCNT2, CCP110, CD151, CD19, CD2BP2, CD79B, CDAN1, CDC25B, CDC26, CDC40, CDC42, CDC50A, CDCA3, CDCA5, CDH2, CDIN1, CDIPT, CDK13, CDK2, CDK4, CDK6, CDK8, CDS2, CDX2, CEBPA, CEBPB, CENPA, CENPE, CENPF, CENPH, CENPI, CENPO, CENPP, CENPS, CENPT, CENPU, CEP120, CEP135, CEP152, CEP192, CEP295, CEP350, CEP43, CEP55, CEP97, CEPT1, CERS2, CERT1, CFAP20, CFDP1, CFL1, CFLAR, CHCHD3, CHD1, CHD8, CHKA, CHMP3, CHMP4B, CHMP5, CHMP7, CHORDC1, CHTF8, CHUK, CIART, CIC, CIRSR, CIT, CITED2, CKAP2L, CKS1B, CLASRP, CLPB, CLSPN, CMIP, CMPK1, CNEP1R1, CNOT1, CNOT11, CNOT7, CNOT9, CNPY2, COA5, COASY, COG1, COG3, COG4, COG7, COG8, COMMD2, COMMD3, COMMD8, COP1, COPE, COPG1, COPS7A, COQ4, COX10, COX14, COX4I1, COX5B, COX6A1, COX6B1, COX6C, COX7B, CPAP, CPD, CPNE5, CPT1A, CRB3, CREB1, CRK, CRKL, CRLS1, CRTC2, CRTC3, CSDE1, CSH2, CSNK1A1, CSNK2A1, CSTF2, CTAGE15, CTC1, CTDNEP1, CTNNA1, CTNNB1, CTNNBL1, CTNND1, CTPS1, CTR9, CTSK, CTTN, CTU2, CUL2, CUL4B, CWC25, CWF19L2, CXXC1, CYB561A3, CYB5B, CYB5R4, CYC1, DAP3, DARS2, DAXX, DBF4, DCLRE1B, DCPS, DCTN2, DCTN4, DDI2, DDRGK1, DDX19A, DDX20, DDX21, DDX27, DDX31, DDX39B, DDX3X, DDX46, DDX5, DDX52, DDX59, DENND4A, DENND4C, DERL2, DET1, DGCR8, DHFR, DHODH, DHRSX, DHX16, DHX29, DHX35, DHX38, DHX9, DIAPH3, DICER1, DIDO1, DIMT1, DIP2B, DLD, DLG5, DLST, DMAC1, DMXL1, DNAAF10, DNAJA3, DNAJB11, DNAJC11, DNAJC13, DNAJC19, DNAJC21, DNAJC9, DND1, DNM1L, DNM2, DNTTIP2, DOCK5, DOCK7, DOLPP1, DPF2, DPH6, DPM1, DPM2, DPM3, DPP9, DR1, DRAM2, DROSHA, DSCC1, DSN1, DUSP10, DUSP22, DUSP4, DYNC1LI1, DYNC1LI2, DYNLL1, DYNLT1, DYRK1A, E2F3, E4F1, EAF1, EARS2, EBF1, ECSIT, EDF1, EEFSEC, EFL1, EFR3A, EGFR, EGLN1, EIF1, EIF1AX, EIF2B5, EIF2S2, EIF3F, EIF3H, EIF3J, EIF4B, EIF4E2, EIF4G1, EIF4G2, EIF5A, EIPR1, ELAVL1, ELL, ELMO2, ELOA, ELOC, ELOVL1, ELP2, ELP4, EMC1, EMC2, EMC3, EMC4, EMC6, EMC7, ENO1, ENY2, EP300, EPC2, EPS15L1, ERAL1, ERBB2, ERBB3, ERCC3, ERCC4, ERCC6L, ERP44, ESCO2, ESR1, ETV6, EXO1, EXOC1, EXOC2, EXOC3, EXOC4, EXOC5, EXOC8, EXOSC1, EXOSC3, EXT1, EXT2, EXTL3, EZH2, FAAP24, FAF2, FAM117B, FAM32A, FAM50A, FANCF, FANCG, FANCI, FANCL, FANCM, FAR1, FARS2, FASN, FASTKD5, FBXL12, FBXO11, FBXO42, FBXO7, FBXW11, FCHO2, FDFT1, FDPS, FDX2, FDXR, FECH, FEN1, FERMT1, FERMT2, FGFR1, FH, FIBP, FIG4, FIP1L1, FIS1, FKBPL, FLCN, FLI1, FLII, FLT3LG, FLVCR1, FNDC3B, FNIP1, FNTA, FOSL1, FOXA1, FOXA2, FOXF1, FOXK1, FPGS, FSAF1, FTSJ3, FUBP1, FURIN, FUS, FXN, G6PD, GAB1, GAB2, GABARAP, GABPB1, GAK, GAL, GALE, GANAB, GAPVD1, GAR1, GART, GATA3, GATAD1, GATB, GATC, GCLC, GDI2, GEMIN4, GEMIN7, GEMIN8, GET1, GET3, GET4, GFER, GFI1, GFI1B, GFM1, GFPT1, GGNBP2, GGT1, GJC1, GLCE, GLE1, GLMN, GLRX3, GLS, GMNN, GMPPB, GMPS, GNB1, GNB1L, GNB2, GNG5, GNL1, GNPNAT1, GOLT1B, GPATCH1, GPATCH8, GPI, GPR61, GPS2, GPX4, GPX8, GRB2, GRHL2, GRK2, GRSF1, GSE1, GSTM4, GSTP1, GTF2A1, GTF2F1, GTF2F2, GTF2H1, GTF2H2, GTF2H2C, GTF2H5, GTF3C4, GTF3C5, GTF3C6, GTPBP10, GTSE1, H2AC13, H2AC14, H2AZ1, H2BC15, H3C11, H3C2, H4C1, HAND2, HAPLN2, HAPSTR1, HARS2, HAUS3, HAUS4, HAUS8, HBS1L, HCFC1R1, HDAC2, HEATR3, HECTD1, HEMK2, HERPUD1, HGS, HIF1AN, HIKESHI, HJV, HMGA2, HMGCR, HMGCS1, HMGXB3, HNF1A, HNF1B, HNRNPL, HNRNPM, HS2ST1, HSCB, HSD17B10, HSD17B12, HSD17B4, HSF1, HSP90B1, HSPA13, HSPA14, HSPA8, HTRA2, HTT, HUS1, HYCC2, IARS2, ICE1, ICE2, IDH3A, IER3IP1, IGF1R, IGF2BP1, IGHMBP2, IHO1, IKBKB, IKBKG, IKZF1, IKZF3, ILK, IMPDH2, ING3, INO80B, INPP5K, INS, INTS10, INTS12, INTS2, INTS6, INTS8, IPO5, IPO9, IPPK, IQGAP1, IREB2, IRF2, IRF2BP2, IRF4, IRF8, IRS1, IRS2, IRS4, ISCA2, ISG20L2, ISL1, IST1, ITGA3, ITGAV, ITGB1, ITGB3, ITGB5, ITPK1, ITSN2, IWS1, JTB, JUN, JUNB, KANSL2, KAT14, KAT6A, KATNA1, KATNB1, KBTBD2, KCMF1, KCNK5, KCTD10, KDM5C, KDM8, KDSR, KIDINS220, KIF15, KIF18A, KIF18B, KIF22, KLF5, KLF6, KMT2A, KMT2C, KMT2D, KNL1, KNTC1, KRAS, LAMTOR1, LAMTOR3, LAMTOR4, LARS2, LASP1, LATS2, LCMT1, LCN6, LCN8, LDB1, LDLRAP1, LEMD2, LENG1, LENG8, LIAS, LIG3, LIG4, LIMS1, LIN28B, LIN54, LIPT1, LMNA, LMO2, LPA, LPAR1, LRP8, LRRC37A2, LSM5, LTV1, LYL1, MAD2L1, MAD2L1BP, MAEA, MAFF, MAGOH, MAN1A2, MANF, MAP2K1, MAP2K2, MAP3K7, MAPK1, MAPK14, MAPKAP1, MARK2, MAT2A, MAU2, MAX, MBD2, MBD3, MBNL1, MBTPS1, MBTPS2, MCL1, MCM10, MCMBP, MCPH1, MCRS1, MCTS1, MDC1, MDM2, MDM4, MECOM, MED1, MED10, MED12, MED13, MED13L, MED14, MED15, MED16, MED18, MED19, MED20, MED21, MED23, MED24, MED25, MED27, MED28, MED31, MED7, MED9, MEF2B, MEF2C, MEF2D, MEN1, MEPCE, MET, METAP1, METAP2, METTL1, METTL14, METTL17, METTL23, METTL3, MFN2, MGAT2, MGRN1, MIB1, MICOS10, MIMS1, MIOS, MIPEP, MIS12, MITF, MKLN1, MLLT1, MLST8, MMGT1, MNT, MOB4, MON2, MPDU1, MPHOSPH8, MPI, MPRIP, MRE11, MRM2, MRM3, MRPL12, MRPL13, MRPL14, MRPL15, MRPL16, MRPL17, MRPL18, MRPL23, MRPL24, MRPL28, MRPL30, MRPL32, MRPL33, MRPL34, MRPL37, MRPL38, MRPL39, MRPL4, MRPL40, MRPL44, MRPL47, MRPL48, MRPL53, MRPL54, MRPL55, MRPL57, MRPL58, MRPL9, MRPS11, MRPS12, MRPS14, MRPS17, MRPS18B, MRPS18C, MRPS2, MRPS23, MRPS24, MRPS25, MRPS27, MRPS28, MRPS30, MRPS31, MRPS35, MRPS5, MRPS6, MRPS7, MSI2, MSL1, MSL3, MSN, MSTO1, MTA2, MTERF3, MTERF4, MTF1, MTFMT, MTG2, MTHFD1, MTMR6, MTMR9, MTPAP, MTSS1, MVD, MVK, MYB, MYBBP1A, MYBL2, MYBPC3, MYCN, MYEOV, MYH9, MYL12A, MYO10, MYO1H, MYO9B, MYOD1, MZT1, MZT2A, NAA20, NAA25, NAA35, NAA40, NABP2, NAF1, NAMPT, NAPA, NAPG, NARS2, NAV2, NBAS, NBEAL1, NBN, NCAPD3, NCAPG2, NCAPH2, NCDN, NCKAP1, NCKAP1L, NCLN, NCOA4, NCOA6, NDC1, NDE1, NDUFA1, NDUFA10, NDUFA11, NDUFA6, NDUFA8, NDUFAB1, NDUFAF1, NDUFAF4, NDUFAF5, NDUFB10, NDUFB11, NDUFB2, NDUFB3, NDUFB4, NDUFB5, NDUFB6, NDUFB7, NDUFB8, NDUFB9, NDUFC1, NDUFC2, NDUFS2, NDUFS5, NDUFS8, NDUFV1, NDUFV2, NEDD9, NEK1, NELFA, NEUROD1, NF2, NFE2L2, NFIB, NFKB1, NFKB2, NGDN, NGLY1, NHLRC2, NIBAN2, NIPBL, NKAPD1, NME6, NMNAT1, NMT1, NOC2L, NOL7, NOL8, NOLC1, NOM1, NONO, NOP9, NOPCHAP1, NPAS4, NPAT, NPC1, NPM1, NR2C2AP, NRBP1, NRDC, NRP2, NSL1, NSMCE1, NSMCE2, NSMCE3, NSMCE4A, NSRP1, NSUN5, NUBP1, NUCLEOLIN, NUDCD3, NUDT8, NUMA1, NUP107, NUP153, NUP155, NUP160, NUP42, NUP50, NUP58, NXT1, ODR4, OGA, OGDH, OR2T33, OR4M2, OR5AU1, ORC1, ORC2, ORC4, ORC5, OS9, OSBP, OSBPL9, OST4, OSTC, OXSM, OXSR1, P2RX2, P2RY6, PABIR1, PABPC1, PACS1, PAICS, PAK2, PAK4, PAPOLA, PAQR4, PARD3, PARD6B, PARN, PAX3, PAX5, PAX8, PBRM1, PC, PCM1, PCNT, PCNX3, PCYT1A, PDCD5, PDCD6, PDCD6IP, PDCL, PDCL3, PDE12, PDGFRA, PDGFRB, PDS5A, PDS5B, PEA15, PEDS1, PELO, PEX12, PEX13, PEX19, PEX26, PEX6, PFAS, PFDN1, PFDN4, PFDN5, PFN1, PGAM1, PGD, PGM3, PHACTR4, PHF2, PHOX2A, PI4KB, PIAS4, PICALM, PIGH, PIGW, PIK3C3, PIK3CA, PIK3CB, PIK3CD, PIK3R1, PIK3R2, PILRA, PIM2, PINX1, PITRM1, PKD1, PKM, PKMYT1, PKN2, PKNOX1, PMM2, PMVK, PNKP, PNPT1, POLD4, POLE4, POLR1E, POLR1G, POLR1H, POLR3D, POLRMT, POMP, POP1, POP4, POP7, POT1, POU2AF1, PPA1, PPA2, PPARG, PPAT, PPCDC, PPCS, PPIE, PPIL1, PPIL2, PPIP5K2, PPM1D, PPM1G, PPM1J, PPME1, PPP1CA, PPP1CB, PPP1CC, PPP1R12A, PPP1R15B, PPP1R7, PPP2CA, PPP2R1A, PPP2R2A, PPP2R3C, PPP2R5C, PPP6C, PPP6R3, PQBP1, PRAMEF20, PRDM1, PRDM10, PRDX1, PRELID3B, PREX1, PRKAR1A, PRKCI, PRKRA, PRKRIP1, PRP4K, PRPF18, PRPF39, PRPS1, PRR12, PRRC2C, PSMB1, PSMB5, PSMB7, PSMC1, PSMC4, PSME3, PSMG1, PSMG2, PSTK, PTAR1, PTBP1, PTCD1, PTCD3, PTDSS1, PTGES3, PTK2, PTMA, PTP4A1, PTP4A2, PTPA, PTPMT1, PTPN1, PTPN11, PTPN23, PWP1, PXN, PYROXD1, QKI, QRICH1, QRSL1, RAB10, RAB1A, RAB21, RAB35, RAB6A, RAB7A, RABGEF1, RABIF, RAC1, RAD1, RAD23B, RAD50, RAD51, RAD51B, RAD9A, RAF1, RANBP3, RANBP9, RAPGEF1, RAPGEF6, RAPGEFL1, RAPH1, RARS2, RASGRP2, RB1CC1, RBBP7, RBBP8, RBFA, RBIS, RBM10, RBM15, RBM18, RBM27, RBM33, RBM34, RBM38, RBM4, RBM42, RBM47, RBM4B, RBM5, RBMX, RBPJ, RBSN, RBX1, RCL1, RCOR1, RDM1, RELA, RELB, RER1, REST, REV3L, REXO2, RFC1, RFC4, RFK, RGP1, RHEB, RHOA, RHOC, RIC1, RIC8A, RICTOR, RIMBP3, RINT1, RMI1, RMND1, RMND5A, RNASEH2A, RNASEH2B, RNASEH2C, RNF139, RNF146, RNF168, RNF20, RNF25, RNF31, RNF4, RNF8, ROCK1, RPAP3, RPF1, RPIA, RPL22, RPL22L1, RPL28, RPL30, RPL35A, RPL36A, RPL36AL, RPL39, RPN2, RPP25L, RPP38, RPRD1B, RPRD2, RPS19BP1, RPS21, RPS5, RPS6KA3, RPUSD4, RRAGA, RRAGC, RRP1, RRP7A, RRP9, RSU1, RTEL1, RTF2, RTL8B, RTRAF, RTTN, RUNX1, RXRA, S100A2, SACK1H, SAFB, SAMD4B, SAMM50, SAR1A, SARS2, SATB2, SBNO2, SCAF8, SCAP, SCD, SCNM1, SCO1, SDAD1, SDC1, SDHA, SDHB, SDHC, SEC16A, SEC23B, SEC23IP, SEC61B, SEC61G, SEC62, SEC63, SECISBP2, SEPHS2, SEPSECS, SETD1A, SETD1B, SETD5, SETDB1, SF3B6, SFSWAP, SGF29, SGO1, SH3GL1, SHOC2, SIN3A, SIPA1, SIVA1, SKA1, SKA3, SKIC2, SKIC3, SKP2, SLBP, SLC16A1, SLC19A1, SLC20A1, SLC25A19, SLC25A26, SLC25A28, SLC25A3, SLC2A1, SLC30A9, SLC33A1, SLC35B1, SLC35B2, SLC38A2, SLC39A1, SLC3A2, SLC4A7, SLC5A3, SLC7A1, SLC7A5, SLF1, SMAD7, SMARCA2, SMARCA4, SMARCA5, SMARCAL1, SMARCB1, SMARCD1, SMARCD2, SMARCE1, SMC5, SMC6, SMCHD1, SMG7, SMPD4, SNAI2, SNAP23, SNRNP40, SNRNP48, SNRPA, SNRPB2, SNUPN, SNX17, SOCS3, SOD2, SOS1, SOX10, SOX2, SOX9, SP1, SPATA31A6, SPDEF, SPI1, SPICE1, SPINT2, SPRR2G, SPRTN, SPTLC2, SPTSSA, SQLE, SQSTM1, SRC, SRCAP, SRD5A3, SREBF1, SREK1, SRF, SRFBP1, SRM, SRP19, SRP9, SRPK1, SRPRA, SRPRB, SRRM2, SRRT, SRSF4, SSB, SSH2, SSR2, STAG1, STAG2, STAMBP, STAT3, STAT5B, STEAP3, STEEP1, STIL, STK11, STMN1, STN1, STRAP, STRIP1, STT3A, STX18, STX4, STXBP3, SUB1, SUCLG1, SUCO, SUDS3, SUGP1, SUGT1, SUPT20H, SUPT3H, SUPT4H1, SUPT7L, SURF4, SURF6, SYK, SYT12, SYVN1, TACC3, TADA1, TADA2B, TAF1, TAF10, TAF1A, TAF1B, TAF1D, TAF2, TAF3, TAF4, TAF5L, TAF6L, TAF8, TAPT1, TASOR2, TBC1D10B, TBCA, TBCE, TBL1XR1, TBP, TBX10, TBX2, TCF12, TCF3, TCF7L2, TCOF1, TDP2, TEAD1, TEAD3, TECR, TEDC1, TEDC2, TEN1, TERF1, TESMIN, TEX10, TFAP2A, TFAP2B, TFAP2C, TFAP4, TFDP1, TFIP11, TFRC, TGFBRAP1, TGIF1, TGS1, THAP1, THAP11, THAP3, THOC5, TIAL1, TIMM17A, TIMM22, TIMM23, TIMM29, TIMM9, TIMMDC1, TIPARP, TIPIN, TKT, TLK2, TLN1, TM2D2, TM9SF3, TMED10, TMED2, TMEM147, TMEM161B, TMEM165, TMEM242, TMEM278, TMEM41B, TMX2, TNFAIP3, TNFRSF12A, TNPO1, TNS3, TOE1, TOMM70, TOP1, TOP1MT, TOPBP1, TP53, TP53BP1, TP53BP2, TP53RK, TP63, TPI1, TPK1, TPRKB, TRA2B, TRAF2, TRAF7, TRAPPC13, TRAPPC2L, TRIM33, TRIM37, TRIO, TRIP13, TRIR, TRIT1, TRMT10C, TRMT5, TRMT6, TRMT61A, TRNAU1AP, TRPM7, TRPS1, TSC1, TSC2, TSEN2, TSEN34, TSG101, TSLIG2, TSLIG3B, TSPAN31, TSR3, TTC4, TTC7A, TTF1, TTF2, TTI2, TTK, TUBA1B, TUBA1C, TUBB2A, TUBB4B, TUBD1, TUBE1, TUBGCP6, TWNK, TXNDC17, TXNRD1, TYMS, UAP1, UBA5, UBA52, UBA6, UBALD1, UBALD2, UBAP1, UBC, UBE2C, UBE2D3, UBE2G2, UBE2H, UBE2J1, UBE2K, UBE2N, UBE2O, UBE2Q1, UBE2S, UBE2T, UBE2Z, UBE3A, UBIAD1, UBQLN1, UBR4, UFC1, UFL1, UFM1, UFSP2, UGCG, UMPS, UNC50, UPK1A, UQCR10, UQCRB, UQCRC1, UQCRC2, UQCRFS1, URB2, UROD, UROS, USE1, USP1, USP14, USP37, USP38, USP39, USP7, USP8, USP9X, UTP11, UTP14A, UTP18, UTP23, UTP25, UVRAG, UXS1, VAC14, VAPA, VARS2, VBP1, VCF2, VCL, VCPIP1, VDAC1, VEZT, VHL, VIRMA, VMA21, VMA22, VMP1, VPS16, VPS18, VPS26A, VPS33A, VPS36, VPS37A, VPS39, VPS45, VPS4A, VPS4B, VPS50, VPS52, VPS53, VPS54, VPS8, VRK1, WAC, WAPL, WARS2, WASHC3, WASHC4, WASHC5, WASL, WDR1, WDR24, WDR25, WDR26, WDR33, WDR4, WDR44, WDR46, WDR48, WDR59, WDR7, WDR70, WDR73, WDR83, WDR89, WNK1, WRN, WSB1, WSB2, WTAP, WWTR1, XPR1, XRCC2, XRCC4, XRN1, XYLT2, YAP1, YBX1, YEATS2, YIF1A, YIPF6, YJU2B, YME1L1, YPEL5, YTHDC1, YTHDF2, YY1, ZBTB17, ZBTB18, ZBTB35, ZBTB7A, ZBTB7B, ZC3H13, ZC3H18, ZC3H7A, ZCCHC9, ZCRB1, ZEB1, ZEB2, ZFAT, ZFP36L1, ZFP36L2, ZFPM1, ZFR, ZFX, ZMYND8, ZNF217, ZNF236, ZNF318, ZNF335, ZNF407, ZNF511, ZNF559, ZNF574, ZNF593, ZNF622, ZNF687, ZNF728, ZNF74, ZNF789, ZNF793, ZNFX1, ZNG1E, ZNHIT1, ZNHIT3, ZNHIT6, ZW10, ZWILCH, ZWINT
Column: 43018_2024_789_MOESM5_ESM.xlsx-Table_S3-Models_cross-validated_in_both_expression-only_and_multi-omics_models

Genes (167): ADAM11, ADAMTS10, ALDH18A1, ANXA8L1, ARHGAP5, ARNT, ASF1A, ATAD3B, BAMBI, BCL9L, BLTP2, C1orf74, C22orf23, CALM1, CCAR1, CCDC77, CDC37L1, CDK2AP2, CELF1, CENPB, CFAP410, CHAMP1, CIP2A, CNOT10, CORO1A, CPOX, CTNNBIP1, DACH1, DDX28, DERL1, DGKD, DHFR2, DOHH, DPH5, DPY30, DRAP1, EEIG2, ELAC2, ETV5, FLT3, FOSL2, FOXC2, GADD45GIP1, GATAD2A, GIGYF2, GLI1, GOLGA6A, GTF2H3, GTPBP8, H1-4, H2BC14, H3-3B, HAUS2, HDAC7, HES1, HEXIM1, HHEX, HMBS, HNRNPA0, HNRNPD, HTR7, ID2, IPO4, ISG15, ITPA, KEAP1, KHDRBS1, KIF20B, KIF2C, KLF16, KPNA2, KRT18, LARP1, LDLR, LRPPRC, LTN1, MAML1, MAPRE1, MAST2, MBD6, MBTD1, MECR, MPPE1, MRPL20, MRPL3, MRPL49, MRPL51, MRPL52, MRPS10, MTG1, MTX2, MYRF, MYT1, NCOA5, NDUFA2, NDUFA3, NDUFAF3, NDUFS1, NOSIP, NPRL2, NSFL1C, NSUN4, OR2T2, PANK3, PAPSS1, PCGF3, PDE4DIP, PDXK, PET117, PEX10, PGCKA1, PHF23, PHIP, PPIAL4A, PPIH, PPP4R2, PRORP, PRUNE1, PYM1, RAB13, RARG, RBFOX2, RC3H1, REXO1, RHOQ, RHPN1, RING1, RMI2, RPS6KA1, RREB1, SCO2, SGCA, SGO2, SINHCAF, SLC16A3, SLC25A1, SLC25A37, SLC25A46, SLC35A3, SLTM, SOX5, STT3B, STUB1, SUCLA2, SULT2B1, SUMO2, TAF9B, TBX3, TFB2M, THAP12, THG1L, THOC6, TMEM167A, TMEM52, TMEM82, TNRC18, TRABD, TSLIG1, UBE2L3, WASF2, WDR62, XPO4, YIPF5, ZER1, ZFAND5, ZMIZ1, ZNF674
Column: 43018_2024_789_MOESM5_ESM.xlsx-Table_S3-Models_uniquely_cross-validated_in_expression-only_models

Genes (247): AAK1, ACIN1, ACTR5, ADAMTSL4, ANO1, AP3M2, ARID1B, ARL5C, ARRDC1, ASB3, ATAD5, AVIL, BCAP31, BOD1L1, CA5A, CABP2, CAMLG, CARS2, CATSPERG, CCDC144A, CCDC59, CCNF, CCS, CCT7, CDC42EP2, CDK5RAP2, CENPC, CENPL, CENPX, CHMP1A, CHTOP, CLCC1, CMPK2, CNIH2, CNOT2, CNTNAP3B, COX15, COX16, COX17, COX7C, CPT2, CR1L, CROCC, CST6, CYP2W1, DCDC2, DCTN1, DCTN3, DDX11, DDX17, DEXI, DGCR6, DHX36, DIS3, DNAJC3, DNTTIP1, DOT1L, ECM1, EED, ELOF1, EPOP, ESPN, FAAP100, FAF1, FAM89B, FARSA, FBXL5, FCHO1, FGFR1OP2, FRS3, GABPA, GALNT2, GCSH, GNL3, GOLGA8M, GOLPH3L, GPRIN2, GSDMB, GTF3C3, H2BC3, HAP1, HES6, HRAS, HSD3B1, IGFLR1, IGSF3, INTS13, INTS14, IPMK, ISYNA1, KCNK7, KCNN1, KCTD21, KHSRP, KIF14, KIF5A, KLF7, LCE3A, LCN1, LCN15, LGALS14, LGALS3BP, LIG1, LIMD2, LIN52, LRFN4, LRIF1, LRP5, LRRC37A, LSM12, LYSMD1, MAFG, MAG, MBD3L2, MED29, METTL2B, MRPL1, MRPL2, MRPL43, MRPL46, MRPL50, MRPS9, MYL12B, NAALADL1, NACA2, NBPF10, NCAPH, NCR2, NDUFA13, NDUFS7, NFATC2IP, NFE2L1, NOA1, NOL11, NOL12, NRAS, NUBP2, NUFIP1, NUP37, NUTM2A, OIP5, OPA1, OR2T3, OR4A47, OR4N4, OR4Q3, ORC3, OTUB1, PALB2, PAQR6, PCSK9, PDCD7, PDXDC1, PIK3R4, PITPNM1, PLAAT5, PNISR, PNN, POLE3, POTEH, PPP1R11, PPTC7, PRKCA, PTP4A3, PTTG1, PUM1, PUS3, PYCR1, PYGM, PYURF, RAB26, RAD17, RANBP2, RARS1, RCE1, RHBDF2, RHOD, RHOG, RNF11, RNH1, RPL7L1, RRAS2, RTN2, RYR1, SCGB1D1, SCGB2A1, SDF2L1, SETD2, SLC22A9, SLC31A1, SMARCC1, SNAPC4, SNX32, SOX4, SPACDR, SPDL1, SPECC1L, SSBP4, SSR4, STOML2, STX10, STX5, SYNCRIP, TADA3, TBX6, TELO2, TFB1M, THOC2, THRAP3, TIGD3, TIMM13, TM2D3, TM6SF2, TRAF3, TRAPPC5, TRIM71, TSACC, TSLIG3C, TTC14, TYRO3, UBE2J2, UGP2, UIMC1, UNC45A, UTP6, VPS72, WDR87, XPO5, XRCC5, XXYLT1, YAE1, YPEL1, YWHAE, YWHAZ, ZC3H10, ZC3H8, ZCCHC2, ZDHHC24, ZDHHC8, ZNF169, ZNF207, ZNF284, ZNF69, ZNF695, ZNF705B, ZNF862, ZNF91
Column: 43018_2024_789_MOESM5_ESM.xlsx-Table_S3-Models_uniquely_cross-validated_in_multi-omics_models

Genes (100): AKT1, AKT2, ARHGAP5, ARNT, ATP1A1, BCL11B, BCL2, BCL6, BCL9L, BIRC6, BRAF, CALR, CCND1, CCND2, CCND3, CCNE1, CD79B, CDK4, CDK6, CIC, CREB1, CTNNB1, DAXX, DDX5, DGCR8, EGFR, ERBB2, ERBB3, ESR1, ETV5, EZH2, FGFR1, FLI1, FLT3, FOXA1, FUBP1, GATA3, GLI1, H3-3B, H3C2, HMGA2, IKBKB, IKZF3, IRF4, IRS4, JUN, KAT6A, KMT2A, KMT2D, KRAS, LMO2, LYL1, MAP2K1, MAP2K2, MAPK1, MDM2, MDM4, MECOM, MET, MITF, MSI2, MYB, MYCN, MYOD1, NFE2L2, NFKB2, NPM1, PABPC1, PAX3, PAX5, PDGFRA, PDGFRB, PIK3CA, PIK3CB, POU2AF1, PPM1D, PRKAR1A, PTPN11, QKI, RAC1, RAF1, RHOA, RUNX1, SETDB1, SH3GL1, SOX2, SRC, STAT3, STAT5B, STIL, SYK, TBL1XR1, TBX3, TCF3, TCF7L2, TP53, TP63, USP8, WWTR1, ZEB1
Column: 43018_2024_789_MOESM5_ESM.xlsx-Table_S6-Oncogenes

Paper: PMC11358024 (part 1 of 5)
